Paper: PMC10878389
Gene lists read by software from the paper's tables and supplementary files (Rummagene). Names were converted to human gene symbols, whatever the organism studied; row order is not kept.

Column: sb3c00526_si_001.pdf-4-Average_TPM_Gene_NameDescription_Host_293TiMD-UiMD-I
Genes (28): IKBKG, IFITM1, IRF7, BNIP3, OAS3, TRIM56, ACTA2, ISG20, TRIM5, NLRC5, HERC5, IFIT5, PML, UNC93B1, EIF2AK2, FOSL1, PLSCR1, CLU, CYP1A1, ODC1, MAPK11, IRF1, TRIM6, TRIM25, IKBKE, CARD9, STAT2, RELA
